Source: Rummagene, which extracts columns of genes from supplementary tables. Genes are given as human symbols even where the study used another organism, and not in the table's order.

Genes (1639): AADAT, AASDHPPT, AATF, ABAT, ABCA3, ABCB10, ABCD4, ABCE1, ABCG1, ABHD2, ABHD6, ABLIM2, ACACA, ACAP3, ACAT2, ACER3, ACIN1, ACLY, ACOT7, ACOX1, ACTR3B, ACTR5, ACVR2A, ACVR2B, ADAM22, ADAMTS10, ADAMTS17, ADAMTS19, ADAMTS20, ADAMTS6, ADAMTSL1, ADARB2, ADCK1, ADCY5, ADCY9, ADD2, ADGRA1, ADGRB2, ADGRL1, ADGRL3, AFAP1, AFAP1L2, AFF3, AGAP1, AGAP3, AGAP4, AGAP9, AGBL1, AGFG1, AGRN, AJAP1, AKAP1, AKAP9, AKNA, ALCAM, ALDH18A1, ALDH1L2, ALG8, ALKBH2, ALKBH8, AMH, AMOTL2, AMPD2, AMZ1, ANAPC10, ANGEL1, ANGPTL2, ANK1, ANK3, ANKRD13A, ANKRD23, ANKRD28, ANKRD36, ANKRD36B, ANKRD36C, ANKRD50, ANKS1B, ANKS3, ANKZF1, ANO3, ANO4, ANP32A, ANP32B, ANTKMT, ANTXR1, ANXA6, AP3B2, APBA2, APBB1, APBB2, APEX1, APP, AREL1, ARFGAP1, ARFGEF3, ARHGAP24, ARHGAP28, ARHGAP31, ARHGAP32, ARHGAP33, ARHGAP35, ARHGEF11, ARHGEF2, ARHGEF9, ARK2C, ARL14EP, ARL17B, ARL2BP, ARMC8, ARMH4, ARNT2, ARPP21, ASCL1, ASIC1, ASIC4, ASNS, ASTN1, ASXL3, ATAT1, ATCAY, ATE1, ATF7IP, ATG2B, ATL1, ATOH8, ATP13A4, ATP13A5, ATP6V0A2, ATP6V0E2, ATRNL1, ATXN10, B3GAT1, B4GALNT4, B4GALT6, BAALC, BACH2, BAHCC1, BBIP1, BCAN, BCAR1, BCAS1, BCHE, BCL7A, BCL9, BCR, BEND7, BEST3, BMERB1, BMP2, BMP7, BMPER, BOC, BOP1, BPTF, BRD7, BRD8, BRD9, BRINP2, BRINP3, BRMS1L, BRSK1, BRSK2, BRWD1, BRWD3, BSN, BTD, BTF3L4, BZW2, C11orf58, C11orf96, C12orf76, C1QL1, C2CD5, C2orf80, C5orf15, CA10, CA8, CABIN1, CACNA1A, CACNA1B, CACNA1E, CACNB4, CACNG2, CACNG4, CACNG7, CACNG8, CADM2, CADM4, CALCRL, CAMSAP1, CAMSAP2, CAMTA1, CAMTA2, CAPRIN1, CASC3, CASD1, CASK, CASKIN1, CASP9, CASTOR2, CASZ1, CATSPER2, CBLB, CBR4, CBX3, CBX6, CCAR1, CCDC126, CCDC178, CCDC180, CCDC200, CCDC32, CCDC50, CCDC77, CCDC88C, CCND1, CCND2, CCSER1, CCSER2, CCT2, CD200, CD24, CD46, CD82, CDC14B, CDC42BPA, CDC42SE1, CDH10, CDH13, CDH18, CDH2, CDH20, CDHR1, CDK3, CDK6, CDK8, CDKL1, CDON, CECR2, CELF2, CELF3, CELF4, CELF5, CELSR3, CENPT, CEP126, CEP290, CEP57, CEP83, CEP97, CERS4, CFTR, CHADL, CHCHD3, CHD2, CHD3, CHD7, CHD8, CHDH, CHST11, CHST3, CHST9, CILK1, CLASP2, CLEC2D, CLIP2, CLSTN2, CLVS2, CMTM5, CNIH3, CNKSR2, CNOT6, CNTN1, CNTN3, CNTN6, CNTNAP2, CNTNAP5, COG2, COL11A1, COL16A1, COL19A1, COL20A1, COL4A3, COL4A4, COL6A1, COL7A1, COL9A1, COLQ, COMMD6, COPG2, CORO1C, COX10, CPLANE1, CPLX2, CPNE1, CPNE3, CPSF1, CPSF6, CPT1C, CRB1, CREM, CRIM1, CRLS1, CRMP1, CROCC, CRTAC1, CS, CSMD1, CSMD2, CSMD3, CSNK1E, CSNK1G3, CSNK2A1, CSPG4, CSPG5, CSRNP3, CSTF3, CTCF, CTIF, CTNNA2, CTPS1, CTPS2, CTTNBP2, CUL4B, CUL5, CUX2, CWC27, CXXC4, CYB5D2, CYFIP2, CYTH1, CYTH2, D2HGDH, DACH2, DAPK2, DBF4, DBN1, DCAF13, DCAF16, DCAF8, DCBLD2, DCC, DCX, DDHD2, DDX11, DDX42, DDX51, DDX52, DDX55, DDX56, DEAF1, DENND5B, DET1, DGAT1, DGCR2, DGKB, DGKG, DGKH, DGKI, DHRSX, DHX29, DHX30, DHX36, DHX57, DIPK1A, DIRAS2, DLG3, DLGAP1, DLGAP4, DLL1, DLL3, DMAC2L, DMAP1, DMD, DMXL2, DNAJC11, DNAJC24, DNER, DNM3, DNMT1, DOCK10, DOCK3, DOK6, DOP1A, DOT1L, DPF1, DPH7, DPP10, DPP6, DPYSL3, DRC8, DROSHA, DRP2, DSCAM, DSCAML1, DSEL, DTX3, DUS1L, DVL3, DYNC2I1, DZIP1, E2F5, EBF4, EBPL, ECSIT, EEF1D, EEF2, EFCAB5, EFS, EGFR, EHD3, EHMT2, EIF2B4, EIF2B5, EIF3B, EIF4A1, EIF4G3, EIF5B, EIPR1, ELAVL2, ELAVL3, ELAVL4, ELFN2, ELN, ELOA, ELOVL6, EMC10, EME2, EML5, EMSY, ENTPD4, EPB41, EPB41L5, EPHA7, EPHB1, EPN2, ERBB4, ERC2, ERCC6L2, ERCC8, ESYT2, ETS1, ETV1, EVI5L, EVL, EXD3, EXOC5, EXOC6, EXOC7, EXOSC10, EXT2, EYA1, EYS, EZH2, FAAP100, FAIM2, FAM110B, FAM117B, FAM120B, FAM13A, FAM13C, FAM151B, FAM174B, FAM181B, FAM222A, FAM78B, FARSB, FASN, FASTK, FASTKD1, FAT1, FAXC, FBRSL1, FBXL4, FBXO22, FCHSD2, FDFT1, FDPS, FERMT1, FGD1, FGF12, FGF14, FGF17, FHOD3, FKTN, FLRT1, FNBP4, FOCAD, FOXN2, FOXRED1, FRA10AC1, FRRS1L, FRY, FSD1, FUBP1, FYN, G3BP2, GABBR1, GABPA, GABRA3, GABRB3, GAD1, GADD45G, GALNT13, GALNT14, GALNT8, GALNT9, GALNTL6, GART, GBF1, GCN1, GDAP1, GDAP1L1, GDF11, GDPD1, GEMIN5, GEN1, GFOD1, GFPT2, GFRA1, GGT7, GIGYF1, GLCCI1, GLDC, GLMN, GLRA3, GLRB, GMCL1, GNA12, GNAI1, GNAL, GNB5, GNE, GNG2, GNG4, GNL3, GNPAT, GOLGA8A, GOLGA8B, GOLM1, GOLM2, GOPC, GPLD1, GPM6A, GPM6B, GPR155, GPR158, GPR162, GPR17, GPR173, GPR180, GPR19, GPR37L1, GPSM1, GPSM2, GRIA2, GRIA3, GRIA4, GRID1, GRID2, GRIK2, GRIK3, GRIK4, GRIK5, GRIN2B, GRIP1, GRK4, GRM5, GSE1, GSG1L, GSK3B, GSTA4, GSTT2B, GTF2F2, GTF2I, GTF2IRD2, GTF2IRD2B, GTF3C1, GTPBP6, GUCY1A2, GVQW3, HACL1, HAPLN1, HARS1, HCFC2, HDAC2, HDAC4, HDGFL3, HDIP1, HDX, HEATR1, HECTD1, HECW1, HECW2, HERC1, HERC2, HES6, HEXD, HFM1, HIBADH, HIC2, HIP1, HIP1R, HLF, HM13, HMG20A, HMGCR, HMGCS1, HMGN1, HMX1, HNRNPK, HNRNPL, HNRNPLL, HNRNPR, HOMER1, HOXD3, HS6ST2, HSD17B12, HSF2, HSF2BP, HSF4, HTR2C, HYDIN, IGF1R, IGSF21, IGSF9B, IK, IL11RA, IL1RAPL1, IL3RA, ILDR2, ILF3, ILKAP, IMMP1L, ING3, ING4, ING5, INKA2, INSYN2A, INTS11, INTS15, INTS4, INTS6L, INTS7, IP6K2, IPO9, IQSEC1, IRAK1BP1, ITFG2, ITPA, IVD, JADE3, JAM3, JARID2, JAZF1, JMJD1C, JMY, JPH3, JPH4, JPT1, KALRN, KANSL1L, KAT2A, KAT2B, KAT6B, KAZN, KCNAB1, KCND2, KCND3, KCNH1, KCNH2, KCNIP3, KCNIP4, KCNJ10, KCNQ1, KCNQ2, KCTD16, KDM1A, KDM4B, KDM5B, KDM5C, KHDRBS2, KHDRBS3, KIAA1755, KIF13A, KIF18B, KIF19, KIF2A, KIF3A, KIF3C, KIZ, KLF12, KLF13, KLHDC4, KLHL13, KLHL20, KLHL23, KLHL4, KLHL42, KLHL7, KLRC4-KLRK1, KLRG1, KMT5B, KRABD5, LAMB4, LANCL2, LAPTM4B, LARGE1, LARP1B, LARS1, LAS1L, LCLAT1, LCORL, LDHB, LDLRAD3, LENG8, LEO1, LETM1, LGR4, LGR5, LHFPL3, LHFPL4, LIG3, LIMA1, LIMD1, LINC02210-CRHR1, LINGO1, LMF1, LMNA, LMNB1, LMTK2, LPCAT4, LRATD2, LRFN5, LRIG2, LRP1, LRP12, LRP1B, LRP3, LRP5, LRP6, LRP8, LRRC20, LRRC24, LRRC37A2, LRRC37A3, LRRC37B, LRRC49, LRRC4B, LRRC4C, LRRC7, LRRFIP1, LRRN1, LRRN2, LRRTM2, LRRTM3, LRRTM4, LSAMP, LTN1, LUC7L, LUC7L2, MACO1, MACROD1, MACROD2, MACROH2A2, MAD2L2, MAGI1, MAML2, MAN1A2, MAN2C1, MAP1A, MAP2, MAP3K1, MAP4K5, MAPK6, MAPK8, MAPKBP1, MAPT, MARCKS, MARF1, MARK1, MAST1, MATCAP1, MB21D2, MBD3, MBD5, MBTD1, MBTPS1, MCM3AP, MCM7, MCPH1, MCU, MDGA2, ME2, ME3, MECR, MED24, MEGF11, MEIS3, MEST, METAP1D, METTL26, METTL2A, METTL2B, MFF, MGLL, MIB1, MIB2, MICAL1, MICAL3, MICU1, MIDN, MIPOL1, MIX23, MKRN3, MLLT3, MMP16, MNAT1, MORC2, MPDU1, MPPED2, MPZL1, MRPL33, MRPL42, MRPL48, MRPS25, MRPS31, MRPS5, MSANTD2, MSMO1, MST1, MTA1, MTCH2, MTCL2, MTF2, MTMR1, MTMR2, MTPAP, MTSS1, MTSS2, MTX2, MVD, MYEF2, MYH10, MYH14, MYO10, MYO5A, MYO9A, MYT1, MYT1L, N4BP2, NAA16, NAA38, NAA40, NALF1, NAP1L1, NAP1L4, NARF, NARS2, NAT10, NAT9, NBPF15, NCALD, NCAM1, NCKAP1, NCOA5, NCOR2, NDRG3, NDST4, NDUFAF2, NECTIN1, NEGR1, NEK7, NELFCD, NETO1, NETO2, NEU4, NEXMIF, NFASC, NFIX, NFRKB, NID2, NIM1K, NIN, NIT2, NKAIN1, NKD1, NKX2-2, NLGN1, NLGN2, NLGN3, NLGN4X, NME4, NMNAT2, NOC3L, NOL11, NOL4, NOL9, NOMO1, NOMO2, NOMO3, NONO, NOP56, NOTCH1, NOVA1, NOVA2, NPEPL1, NPEPPS, NPIPA1, NR6A1, NRCAM, NRG2, NRSN1, NRXN1, NRXN2, NSD2, NSD3, NSG2, NT5C3A, NT5C3B, NT5E, NTN1, NTN4, NTNG1, NTRK3, NUCLEOLIN, NUP160, NUP35, NUP42, NXPH1, NYAP2, OFD1, OGT, OLA1, OLIG1, OLIG2, OMG, OPCML, OPHN1, OR4N2, OSBPL8, OTOGL, OTUB1, P2RX7, PABPN1, PAK3, PAK5, PANK3, PAQR6, PARD6G, PARP11, PARP16, PARVA, PAXBP1, PCBP3, PCBP4, PCCB, PCDH11X, PCDH15, PCDH17, PCDH19, PCDH7, PCED1A, PCGF2, PCMTD2, PCNX1, PCNX4, PCSK2, PCSK7, PDCD11, PDCD5, PDE10A, PDE2A, PDGFC, PDGFRA, PDHA1, PELI2, PEMT, PGAP1, PGD, PHACTR3, PHACTR4, PHF14, PHF21A, PHF21B, PHLDA1, PHLDB1, PHLPP1, PHYHIPL, PI4KA, PID1, PIK3C2B, PIK3R1, PKD1, PKD2, PKNOX2, PKP4, PLAAT1, PLCB1, PLCG1, PLEKHA2, PLEKHA6, PLEKHG3, PLEKHH2, PLGLB1, PLPP3, PLPP4, PLPP5, PLPPR1, PLPPR5, PLXNB1, PLXNC1, PNCK, PODN, PODXL2, POGLUT1, POLD2, POLG, POLR1A, POLR1B, POLR2F, POMGNT2, POMT1, POMT2, POU2F1, POU3F3, PPCDC, PPFIA2, PPFIA3, PPFIBP2, PPIB, PPM1A, PPM1E, PPP1R12A, PPP2R1A, PPP2R3B, PPP2R5E, PPP3CB, PPP4R1, PRDM10, PREP, PRICKLE1, PRKAR1A, PRKAR1B, PRKCE, PRKCZ, PRKG2, PRMT1, PRMT3, PRMT7, PRPF39, PRPF40A, PRPF8, PRRC2A, PRSS48, PRTG, PSD, PSD2, PSD3, PSMA4, PSMD13, PSMG4, PTBP2, PTCD3, PTCH1, PTGR3, PTN, PTPN4, PTPRE, PTPRK, PTPRN2, PTPRO, PTPRS, PTPRT, PTPRZ1, PTRH2, PUDP, PUM1, PURG, PXDN, PYGO1, QSER1, RAB11FIP3, RAB11FIP4, RAB27B, RAB2A, RAB31, RAB3C, RAB3IP, RAB6A, RAB9B, RACK1, RAF1, RAI1, RANBP17, RAP1GAP, RAP2A, RAPGEF4, RAPGEFL1, RASSF2, RB1CC1, RBBP7, RBFOX1, RBFOX2, RBM10, RBM25, RBM4, RBM4B, RBM5, RBMS3, RBPJ, RC3H2, RCBTB1, RCC1, RCC2, RCL1, RCN2, RCOR2, REC8, REDIC1, REEP1, REEP2, REEP3, REPS2, RERE, REV3L, RFTN2, RFX7, RGMB, RGR, RGS11, RGS7, RGS7BP, RHCG, RIC3, RICTOR, RIMS1, RIMS2, RIN2, RNF112, RNF130, RNF144A, RNF146, RNF150, RNF24, RNF44, RNFT2, RO60, RORA, RPAIN, RPL13, RPL31, RPL37, RPL7A, RPL7L1, RPRD2, RPS11, RPS2, RPS25, RPS6KB2, RPS6KL1, RPSA, RPUSD4, RRN3, RSF1, RSPRY1, RTF1, RTKN, RTN3, RTP5, RTRAF, RUNDC3A, RUNX1T1, RYR3, SACS, SALL3, SAMHD1, SARM1, SCAI, SCAMP5, SCD5, SCFD2, SCLT1, SCMH1, SCN1A, SCN2A, SCN3A, SCN8A, SCNN1D, SCRG1, SCRN3, SEC24C, SEC31B, SECISBP2, SEL1L3, SELENOI, SEMA3D, SEMA5A, SEMA5B, SENP7, SERINC5, SERPINE2, SET, SETD5, SETDB1, SEZ6, SEZ6L, SFPQ, SFXN1, SFXN4, SGCD, SGCZ, SGIP1, SGK1, SGMS1, SH3BGRL2, SH3BP4, SH3D19, SH3GL2, SH3RF1, SHANK2, SHANK3, SHC2, SHD, SHF, SHISA7, SHISA9, SHLD1, SHROOM4, SIK3, SIRT2, SKA2, SKIC3, SLAIN1, SLC16A2, SLC16A7, SLC1A1, SLC22A17, SLC22A3, SLC24A3, SLC25A21, SLC25A27, SLC25A29, SLC25A36, SLC29A4, SLC2A13, SLC35E2B, SLC35F1, SLC37A3, SLC38A6, SLC39A6, SLC39A9, SLC44A5, SLC45A4, SLC6A1, SLC8A3, SLCO5A1, SLIT1, SMAD2, SMAD3, SMARCA4, SMARCAD1, SMARCC1, SMARCD1, SMARCD3, SMC3, SMC6, SMOC1, SMPD3, SNAP25, SNAP91, SNCAIP, SNRNP200, SNRNP70, SNRPN, SNTB2, SNTG1, SNX1, SNX16, SNX22, SNX32, SOBP, SORCS3, SOX11, SOX12, SOX13, SOX4, SOX6, SOX8, SPACA6, SPAST, SPATS2, SPC25, SPESP1, SPG7, SPHKAP, SPIN3, SPIRE2, SPSB1, SPSB4, SPTAN1, SPTBN2, SQLE, SREBF2, SREK1, SRGAP1, SRI, SRP72, SRPK1, SRPX, SRRM3, SRRM4, SRSF11, SRSF6, SSB, SSBP3, ST3GAL5, ST7, ST8SIA1, STAT5B, STIM2, STK32A, STK32B, STK33, STK39, STOX2, STRIP1, STXBP1, STXBP4, STXBP5L, SUB1, SULF2, SUPT20H, SUSD1, SUSD4, SUSD5, SV2A, SYN3, SYNE1, SYNE2, SYNGR1, SYP, SYT11, SYT16, SYT17, TACC2, TAF1C, TAF4, TAF4B, TAF5L, TAFA2, TAFA5, TAGLN3, TANC2, TAOK3, TAPT1, TARBP1, TBC1D32, TBKBP1, TBPL1, TCAF1, TCAIM, TCERG1, TCF12, TCF20, TCF3, TCF4, TCF7L1, TCF7L2, TDG, TEK, TENM1, TENM2, TERF2IP, TEX10, TFDP2, THAP12, THOP1, THRA, THRB, THSD7A, THY1, TIMM23B, TIMM50, TLE2, TLE5, TLK2, TM2D3, TM7SF2, TMED4, TMEFF2, TMEM106B, TMEM108, TMEM131L, TMEM132B, TMEM161B, TMEM163, TMEM167A, TMEM169, TMEM175, TMEM178B, TMEM179, TMEM196, TMEM229B, TMEM259, TMEM38B, TMEM39B, TMEM87A, TMEM94, TMOD2, TMPRSS5, TMX3, TNFRSF21, TNK2, TNKS, TNPO3, TNR, TNRC6C, TNS2, TOP2B, TOP3B, TOX, TOX3, TP53, TPCN2, TPP2, TPR, TPTE, TPTE2, TRA2A, TRAF4, TRAPPC11, TRERF1, TRIB2, TRIM16, TRIM24, TRIM28, TRIM33, TRIM62, TRIM9, TRIO, TRIT1, TRMT13, TRMT5, TSC22D1, TSG101, TSHR, TSHZ1, TSHZ3, TSPAN11, TSPAN12, TSPAN3, TSR1, TSTD2, TTBK1, TTC21B, TTC3, TTC39C, TUFM, TUSC3, TXNDC15, TXNRD3, TYSND1, TYW3, UBAP2, UBE2E3, UBE2H, UBE2O, UBE2Q2, UBE3A, UBE4A, UBN2, UBQLN4, UBTD2, UCK2, UCN, UGDH, UGT8, UHRF1, ULK1, UNC13A, UNC5A, UNC79, UNC80, UNK, UPF3A, URI1, USF1, USP11, USP13, USP20, USP24, USP25, USP28, USP3, USP43, USP47, USP49, USP7, UST, UXS1, VARS1, VARS2, VCAN, VDAC3, VIPR2, VPS26B, VPS36, VPS45, VPS51, VPS9D1, VSTM2B, WASF1, WBP4, WDR3, WDR36, WDR43, WDR75, WDR86, WDR89, WNK3, WRN, WSCD1, XKR4, XKR6, XYLT1, YEATS2, YJEFN3, YJU2, YLPM1, YPEL1, YTHDF2, ZBTB10, ZBTB17, ZBTB18, ZBTB20, ZBTB35, ZBTB40, ZBTB44, ZC2HC1A, ZC3H12B, ZC3H7A, ZC3H7B, ZC3H8, ZC4H2, ZCCHC14, ZCCHC24, ZDHHC11B, ZDHHC15, ZDHHC22, ZEB1, ZFAND4, ZFHX2, ZFP30, ZFP64, ZFTRAF1, ZFYVE16, ZFYVE9, ZHX2, ZKSCAN1, ZMIZ1, ZMYM2, ZMYM4, ZNF117, ZNF124, ZNF133, ZNF135, ZNF146, ZNF154, ZNF195, ZNF197, ZNF202, ZNF248, ZNF25, ZNF253, ZNF266, ZNF276, ZNF280C, ZNF292, ZNF3, ZNF300, ZNF316, ZNF326, ZNF346, ZNF397, ZNF407, ZNF423, ZNF431, ZNF439, ZNF440, ZNF462, ZNF488, ZNF491, ZNF493, ZNF496, ZNF512, ZNF512B, ZNF516, ZNF519, ZNF528, ZNF529, ZNF532, ZNF566, ZNF577, ZNF583, ZNF586, ZNF608, ZNF649, ZNF66, ZNF667, ZNF675, ZNF678, ZNF682, ZNF688, ZNF69, ZNF692, ZNF704, ZNF711, ZNF714, ZNF730, ZNF737, ZNF738, ZNF780B, ZNF785, ZNF793, ZNF804A, ZNF804B, ZNF814, ZNF821, ZNF827, ZNF84, ZNF880, ZNF883, ZNF891, ZNF91, ZNF93, ZNRF1, ZSCAN23, ZSWIM5
Column: mmc3.xlsx-markers_in_paired_data-Unnamed_9

Genes (394): ACTB, ACTG1, ADAMTS20, ADGRA1, AMBRA1, AMOTL2, APOE, APOO, ARMC9, ARPP21, ASCL1, ASIC4, ASXL3, ATCAY, ATP5F1B, ATP5F1D, ATP5F1E, ATP5ME, ATP5MG, ATP5PF, ATP6V0B, ATP6V0E2, ATP6V1G1, B2M, BAIAP2L1, BCAN, BCHE, BCL7A, BEND7, BEST3, BEX1, BSG, BTF3, C11orf96, C12orf57, C19orf53, CACNA1A, CACYBP, CALM3, CAMK2N1, CCDC178, CCDC3, CCDC85B, CCND1, CCND2, CCT3, CD24, CD63, CD82, CDH13, CDH18, CFL1, CHCHD2, CHCHD3, CHD7, CIAO2B, CKB, CLU, COL20A1, COMMD6, COX4I1, COX5A, COX6C, COX7A2, COX7C, COXFA4, CRYAB, CSMD3, CST3, CSTB, CUTA, DBI, DDIT3, DHFR, DLGAP1, DLL1, DLL3, DOK6, DSCAML1, DSEL, DSTN, DTD1, DYNLL1, EDF1, EEF1A1, EEF1B2, EEF1D, EEF2, EGFR, EID1, EIF1, EIF1B, EIF3H, EIF5A, ELOB, ELOC, EPC1, ERP29, ETV1, EYS, FAM110B, FAM13A, FAM181B, FAU, FERMT1, FGF12, FGF14, FHL1, FIS1, FOCAD, FTH1, FTL, GADD45G, GAPDH, GATC, GLCCI1, GNG5, GPR37L1, GPS2, GRIK2, GSTP1, H1-10, H2AZ1, H3-3B, H4C3, HES5, HES6, HINT1, HIP1R, HNRNPA0, HSP90AB1, HSPA1A, HSPA1B, HSPA5, IFI27L2, IMMP2L, JUND, KAZN, KIF18B, KIZ, KRT10, LDHB, LHFPL3, LRATD2, LSM7, MAGEF1, MAMDC2, MAP1LC3B, MAP2, MAPT, MARCKS, MARCKSL1, MDGA2, MDH2, MECOM, MEGF11, MIDN, MKRN3, MMP16, MNAT1, MRFAP1, MRPL43, MRPL51, MRPS34, MRPS35, MRTO4, MT-CO2, MT-CO3, MT2A, MT3, MTLN, MYC, MZT2B, NACA, NBEAL1, NCBP2AS2, NDST4, NDUFA12, NDUFB11, NDUFB2, NDUFB7, NDUFS5, NEU4, NFIB, NFIX, NICOL1, NKX2-2, NLGN1, NLGN4Y, NMB, NOP53, NOPCHAP1, NOVA1, NPM1, NRSN1, NUDCD2, OAT, ODC1, OLIG1, OLIG2, OOEP, OST4, OTOGL, PABPC1, PARK7, PCBP1, PCSK1N, PDE10A, PEBP1, PFDN5, PGRMC1, PIK3R1, PLAAT1, PLCG2, PLEKHA7, PMP2, POLR2J, PPDPF, PPIA, PPP1R14B, PRAG1, PRDX1, PSMA7, PSMB2, PTMA, PTMS, PTP4A1, PTPRZ1, RACK1, RAD23A, RAN, RBM8A, RCOR2, RHOC, RNF150, RNF187, RPL10, RPL10A, RPL11, RPL12, RPL13, RPL13A, RPL14, RPL15, RPL18, RPL19, RPL21, RPL22L1, RPL23, RPL23A, RPL24, RPL27, RPL27A, RPL28, RPL29, RPL3, RPL30, RPL32, RPL34, RPL35, RPL35A, RPL36, RPL36AL, RPL37, RPL37A, RPL38, RPL4, RPL41, RPL5, RPL6, RPL7, RPL7A, RPL8, RPLP0, RPLP1, RPLP2, RPS11, RPS12, RPS13, RPS14, RPS15, RPS15A, RPS16, RPS18, RPS19, RPS2, RPS20, RPS23, RPS24, RPS25, RPS27, RPS27A, RPS27L, RPS28, RPS29, RPS3, RPS3A, RPS4X, RPS4Y1, RPS5, RPS6, RPS7, RPS8, RPS9, RPSA, RSL1D1, RSL24D1, S100A6, SAP18, SCN3A, SEC61G, SERBP1, SERF2, SERINC1, SERINC5, SET, SF3B5, SF3B6, SH3D19, SHD, SLC25A3, SLC25A36, SLC25A6, SLC35F1, SLC38A2, SLC44A5, SLC47A1, SLCO5A1, SMOC1, SNRPG, SNU13, SNX16, SNX3, SOD1, SOX11, SOX2, SOX4, SOX6, SOX8, SPATA22, SPHKAP, SRI, SRP14, SRSF9, SSR2, ST13, STMN1, SYF2, TACC2, TAOK3, TCEAL4, TCEAL9, TIMM13, TIMM8B, TLL1, TMA7, TMEM167A, TMSB10, TOMM20, TOMM7, TOX2, TPI1, TPT1, TRMT112, TSC22D1, TUBA1A, TUBA1B, TUBB, TUBB2B, TXNRD1, UBA52, UBB, UBC, UBL5, UQCR10, UQCRB, UQCRFS1, UQCRH, UST, VCAN, VDAC2, VEGFA, VIM, XKR4, XPO5, YBX1, ZDHHC22, ZEB1, ZHX2, ZMAT4, ZNF428, ZNF704, ZNF883, ZNF90
Column: mmc3.xlsx-markers_in_paired_data-Unnamed_10

Genes (684): AAK1, ABCA5, ABCA7, ABCB1, ABCC1, ABCD2, ABHD17A, ABHD3, ABTB3, ACAP1, ACTN4, ACTR2, ADA, ADA2, ADAM19, ADARB1, ADCY7, ADGRE5, ADGRG5, ADSS2, AKAP13, AKNA, ALOX5AP, ANKRD11, ANKRD12, ANKRD44, ANO9, ANTXR2, ANXA1, ANXA11, AOAH, APBA2, APBB1IP, APOBEC3G, APOBEC3H, APOL3, APOL6, ARAP2, ARB2A, ARHGAP15, ARHGAP18, ARHGAP25, ARHGAP26, ARHGAP30, ARHGAP4, ARHGAP45, ARHGAP9, ARHGDIB, ARHGEF1, ARHGEF3, ARID1B, ARID4B, ARID5A, ARID5B, ARL15, ARL4C, ARPC2, ARRDC5, ATF7IP, ATF7IP2, ATG16L1, ATP10A, ATP11B, ATP2A3, ATP8A1, ATP8B2, ATXN1, B2M, B4GALT1, BANP, BAZ1A, BCL11B, BCL2, BCL2L11, BICDL1, BIN2, BIRC3, BIRC6, BMAL1, BRD1, BRIP1, BTG1, BTG3, BTN3A1, BTN3A2, BTN3A3, C12orf75, CAB39, CAMK4, CAPZA1, CARD11, CARD8, CASP10, CASP4, CASP8, CATSPERB, CBLB, CCDC141, CCDC88C, CCDC91, CCL4, CCL4L2, CCL5, CCM2, CCND3, CCSER2, CD2, CD200R1, CD226, CD247, CD28, CD37, CD3D, CD3E, CD3G, CD44, CD5, CD53, CD55, CD58, CD6, CD69, CD7, CD84, CD8A, CD8B, CD96, CDC14A, CDC42SE2, CDK17, CDKAL1, CDKN1B, CEACAM21, CELF2, CEMIP2, CEP120, CEP85L, CFLAR, CHST11, CHST12, CLEC2B, CLEC2D, CLIC5, CLNK, CLSTN3, CLYBL, CMIP, CMTM7, CNOT6L, CORO1A, CRACR2A, CRTAM, CRYBG1, CST7, CTSW, CXCR4, CYBA, CYFIP2, CYRIB, CYTH1, CYTH4, CYTIP, DAPK2, DDX60L, DEF6, DENND1B, DENND1C, DENND2D, DGKA, DGLUCY, DIAPH1, DNAJB1, DNAJB6, DNAJC1, DNM2, DOCK10, DOCK11, DOCK2, DOCK8, DPP4, DPYD, DTHD1, DUSP2, DUSP4, DYNLT1, EEIG1, EIF4E3, ELF1, ELMO1, ELOVL5, EMB, EML4, ENC1, EOMES, EPB41, EPS15, EPSTI1, ERAP1, ERAP2, ERN1, ETS1, EVL, EZR, FAM78A, FBXW7, FGD3, FHIP2A, FKBP5, FLI1, FMNL1, FNBP1, FOSL2, FOXN3, FOXO1, FOXP1, FUT8, FXYD5, FYB1, FYCO1, FYN, GAB3, GABARAPL1, GALM, GATA3, GATAD2A, GBP2, GBP5, GCH1, GCNT1, GFI1, GFOD1, GLIPR1, GLMN, GMDS, GMFG, GNG2, GNLY, GPATCH8, GPD1L, GPR132, GPR171, GPR174, GPR65, GPRIN3, GRAP2, GRK5, GYPC, GZMA, HACD4, HCLS1, HECA, HELB, HERC1, HERPUD2, HIPK1, HIVEP2, HLA-A, HLA-B, HLA-C, HLA-DPB1, HLA-E, HLA-F, HMGB2, HNRNPC, HNRNPH1, HPCAL1, HS3ST3B1, HSH2D, ICOS, ID2, IFI16, IKBKE, IKZF1, IKZF3, IL10RA, IL12RB1, IL12RB2, IL15, IL16, IL18R1, IL18RAP, IL21R, IL2RB, IL4R, IL7R, INPP4A, INPP4B, INPP5D, IPCEF1, IQGAP1, IQGAP2, IQSEC1, IRAG2, IRAK4, IRF1, IRF3, ISG20, ITGA1, ITGA4, ITGAE, ITGAL, ITGB2, ITK, ITPR1, ITPR3, JAK1, JAK3, JAKMIP1, JAML, KANSL1, KATNAL1, KCNAB2, KDM4C, KIF13B, KLF12, KLF13, KLHDC4, KLHL6, KLRC1, KLRD1, LAT, LBH, LCK, LCP1, LCP2, LEF1, LEPROTL1, LITAF, LLGL2, LMNB1, LNPEP, LPP, LPXN, LRBA, LTB4R, LYST, MALT1, MAN1A1, MAP3K5, MAP3K8, MAP4K1, MAPK1, MAPKAPK2, MATK, MBNL1, MBNL3, MBOAT1, MBP, MCM6, MCOLN2, MCTP2, MCUB, MDFIC, MEAK7, MGAT4A, MGAT5, MGMT, MICAL2, MLKL, MPP7, MPZL3, MRPL1, MSL2, MSN, MYBL1, MYH9, MYO1F, MYO1G, NAA50, NABP1, NAP1L4, NBEAL2, NCALD, NCK2, NCKAP1L, NCOA2, NDC80, NEDD9, NEMP2, NFATC2, NHERF1, NIBAN1, NIPAL3, NIPBL, NLRC3, NLRC5, NLRP1, NMRK1, NPIPB5, NSF, NUP210, NUP98, OBSCN, OGT, OPRM1, OPTN, OSBPL8, OSTF1, OXNAD1, P2RY10, P2RY8, PABPC1, PACS1, PAM, PAN3, PARP12, PARP14, PARP15, PARP4, PARP8, PARVG, PATJ, PBX4, PCED1B, PCNX1, PCSK7, PDCD4, PDE3B, PDE7A, PDGFD, PECAM1, PGGHG, PHACTR2, PHC3, PHF20, PHTF2, PICALM, PIK3CD, PIK3CG, PIK3IP1, PIK3R5, PIK3R6, PIP4K2A, PITPNC1, PLCL2, PLCXD2, PLEKHA2, PLXDC1, PPHLN1, PPP1R16B, PPP1R2, PPP2R5C, PPP3CC, PRDM1, PREP, PREX1, PRF1, PRKCB, PRKCH, PRKCQ, PRKD2, PSD4, PSMA5, PSTPIP1, PTGDR, PTGER4, PTK2B, PTP4A2, PTPN1, PTPN22, PTPN4, PTPN7, PTPRC, PTPRJ, PUM2, PYHIN1, PZP, RAB11FIP1, RAB27A, RAB8B, RABGAP1L, RAC2, RAP1A, RAP1B, RAP1GDS1, RAPGEF1, RASA1, RASA2, RASA3, RASAL3, RASGRP1, RASSF1, RASSF3, RASSF5, RBL2, RBM39, RBMS1, RCAN3, RCSD1, REL, RESF1, RFTN1, RGPD2, RGS1, RHOH, RIPOR2, RNF125, RNF149, RNF166, RNF19A, RNF213, RNF38, RNGTT, RPS6KA3, RUNX1, RUNX2, RUNX3, SACM1L, SAMD3, SAMD9L, SAMSN1, SARAF, SASH3, SCML4, SEL1L3, SEMA4D, SFI1, SFMBT2, SH2D2A, SH2D3C, SH3KBP1, SHISAL2A, SIDT1, SIGIRR, SIK3, SIPA1L1, SIRPG, SKAP1, SLA, SLA2, SLAMF1, SLAMF6, SLC16A7, SLC25A45, SLC2A3, SLC38A1, SLC4A7, SLC6A6, SLC7A5, SLF1, SLFN12L, SLFN13, SLFN5, SMAP2, SMARCA2, SMC4, SMCHD1, SMG1, SMYD3, SNRK, SNTB1, SNTB2, SOS1, SP100, SP110, SP140, SP140L, SPOCK2, SPON2, SRGN, SRSF7, SSH2, ST3GAL1, ST8SIA4, STAG2, STAT1, STAT4, STIM1, STK10, STK17A, STK17B, STK39, STK4, STT3B, SUCLG2, SUN2, SURF4, SUSD3, SYAP1, SYNE1, SYNE2, SYNRG, SYTL1, SYTL2, SYTL3, TACC3, TAGAP, TANK, TAP1, TAPBP, TBC1D1, TBC1D10C, TBC1D22A, TBC1D2B, TBX21, TC2N, TCAF2, TCIRG1, TENT5C, TES, TESPA1, TG, TGFBR2, TGFBR3, TGOLN2, THEMIS, TMC6, TMC8, TMCO4, TMEM131L, TMEM154, TMEM156, TMEM181, TMEM200A, TMEM50A, TMEM71, TMEM87B, TMSB4X, TNFAIP3, TNFAIP8, TNFRSF14, TNFRSF1B, TNFRSF25, TNFSF8, TNIP3, TNRC6B, TOX, TPD52, TPM3, TRAF1, TRAF3IP3, TRAF5, TRANK1, TRAPPC10, TRAPPC9, TRAT1, TRERF1, TRIM14, TRIM22, TRIM38, TRIM56, TRPV2, TSC22D3, TSPAN14, TSPAN32, TSPAN5, TTC13, TTC39B, TTC39C, TTN, TUBA4A, TXK, TXNIP, UBASH3A, UBASH3B, UHRF2, USP15, USP34, USP36, UTRN, VAV1, VAV3, VIM, VPS13A, VPS13B, VPS37B, VTI1A, WIPF1, WNK1, XAF1, YWHAB, YWHAZ, ZAP70, ZBED4, ZBP1, ZC3HAV1, ZCCHC7, ZFAND3, ZFP36, ZFP36L2, ZFYVE28, ZNF217, ZNF331, ZNF831
Column: mmc3.xlsx-markers_in_paired_data-Unnamed_11

Genes (950): ABCA1, ABCC1, ABCC3, ABCG1, ACACB, ACER3, ACOT11, ACSL1, ACSL4, ACVR1B, ADAMTS2, ADAMTS6, ADGRA3, ADGRE2, ADGRG6, ADIPOR1, AFMID, AGFG1, AGPAT4, AGTPBP1, AHI1, AHNAK, AKAP13, AKNA, AKR1B1, ALOX15B, ALOX5, ALPK1, AMPD2, ANK2, ANK3, ANKDD1A, ANXA5, AP1S2, AP2A2, APAF1, APH1B, APOE, APOO, APP, APPL1, ARF4, ARHGAP15, ARHGAP18, ARHGAP21, ARHGAP30, ARHGAP4, ARHGEF3, ARID5B, ARL4C, ARMC2, ARMC9, ARRDC3, ARSG, ASAP1, ASPH, ATAD2, ATG3, ATG7, ATP1B3, ATP2A2, ATP6AP2, ATP6V0E1, ATP6V1C1, ATR, ATXN1, AZI2, B2M, B4GALT5, BAIAP2L1, BARD1, BASP1, BCAT1, BCL2, BCL2L11, BCL6, BECN1, BHLHE40, BICD1, BMAL1, BNIP3L, BRCA2, BTBD1, BTG1, BTG2, BTN2A2, BTN3A1, BTN3A2, C1QL1, C1orf162, C5, C5AR1, C5AR2, C9orf72, CACNA1C, CACNA2D1, CACUL1, CADM1, CALD1, CASP10, CASP4, CASS4, CAT, CBLB, CCDC170, CCDC91, CCNH, CCNT1, CD14, CD163, CD163L1, CD300A, CD44, CD47, CD55, CD58, CD69, CD74, CD80, CD86, CD9, CD93, CDC42BPA, CDH11, CDK14, CDKN1B, CEMIP2, CENPP, CEP120, CERS6, CHD1, CHST11, CHST15, CHSY1, CIITA, CIMAP1B, CLEC12A, CLEC2B, CLEC2D, CLEC4E, CLEC7A, CLIC2, CLIC4, CLTC, CLU, CMIP, CMTM6, CNEP1R1, CNOT8, COLEC12, COQ2, COX4I1, CPA6, CPM, CPNE8, CREB5, CREM, CRIM1, CRTC3, CRYAB, CRYBG1, CRYL1, CSGALNACT2, CSRNP1, CTDSP1, CTNNB1, CTSA, CTSB, CTSL, CXCL16, CXCR4, CYRIA, CYTH1, DAB1, DAPK1, DARS1, DCTN4, DDHD1, DDIT4, DDX24, DENND1A, DENND1B, DENND3, DENND5B, DENND6A, DERA, DGKD, DHX34, DICER1, DMXL2, DNAH14, DNAJB6, DNAJC5, DNM2, DNMBP, DOCK1, DOCK5, DOK3, DPM1, DPYD, DRAM1, DSC2, DSE, DST, DTNA, DUSP1, DUSP10, DUSP22, DYNLT1, EAF2, EDA, EDEM1, EDEM3, EEF2K, EEIG2, EFR3A, EGLN1, EHBP1, EIF2AK3, EIPR1, ELF2, ELL, ELL2, EMB, EMILIN2, ENAH, ENG, ENO1, ENOX2, EPB41L3, EPS15, EPSTI1, ERC2, ERGIC1, ERI1, ERICH1, ERO1A, ESR1, ESYT2, ETV6, EXOC4, EYA2, EZH2, F13A1, FAM107B, FAM110B, FAM13A, FAM149B1, FAM162A, FAM20A, FAM91A1, FANCL, FANCM, FCER1G, FCGBP, FCGR2A, FCGR2B, FCGR3A, FCHO2, FES, FGD6, FGF13, FGGY, FGL2, FGR, FHAD1, FIG4, FILIP1L, FLVCR2, FMN1, FMN2, FMNL1, FMNL2, FN1, FNBP1, FNDC3A, FOS, FOSL2, FOXP1, FPR1, FPR3, FRMD4B, FTH1, GABARAPL1, GABPB1, GABRB2, GADD45B, GALC, GAPDH, GAS2L3, GAS7, GBP2, GCA, GFAP, GFOD1, GGA2, GK, GLUL, GNA13, GNA15, GNAI3, GNS, GOLGA4, GOLIM4, GPAT4, GPC6, GPI, GPNMB, GPR137B, GPR155, GPR158, GPR183, GPR65, GPRIN3, GRAMD4, GRB2, GRIK2, GRINA, GSTCD, GTF2IRD1, H3-3A, HBEGF, HBP1, HCLS1, HDX, HEATR3, HELZ, HERPUD1, HEXB, HGF, HIF1A, HIVEP2, HK1, HLA-A, HLA-B, HLA-C, HLA-DMB, HLA-DOA, HLA-DPA1, HLA-DPB1, HLA-DQA1, HLA-DQB1, HLA-DRA, HLA-DRB1, HLA-DRB5, HLA-F, HMGB2, HMOX1, HPS5, HRH2, HSDL2, HSPA6, HUS1, ID2, ID3, IFI44, IFI44L, IFNAR1, IFNGR2, IFRD1, IGF2R, IKBKE, IL10RA, IL15, IL15RA, IL16, IL18, IL1RAP, IL2RA, IL4R, INAFM2, INPP4A, INPP4B, INSIG2, IQGAP1, IQGAP2, IQSEC1, IRF8, ITGA4, ITGA9, ITGAV, ITGB5, ITPR1, ITSN1, IVNS1ABP, JAK3, JARID2, JDP2, JOSD1, JPT1, JUNB, JUND, KCNAB1, KCNAB2, KCNE1, KCNMA1, KCNT2, KDM3A, KDM4B, KHDRBS2, KIAA1958, KIF13B, KIF16B, KIF21A, KIFC3, KLHL2, KLHL24, KLHL6, KMO, KYNU, LAIR1, LAP3, LAPTM4A, LAPTM5, LATS2, LCP2, LDHA, LDLRAD3, LGALS8, LGMN, LHFPL6, LHPP, LILRB3, LIMD1, LIMK2, LITAF, LMBRD1, LPAR6, LPCAT1, LRRFIP1, LRRK2, LTBR, LY96, LYN, M6PR, MACC1, MACROD2, MAFB, MALT1, MAN1A1, MAN2A1, MAN2B1, MANBA, MAP1B, MAP3K2, MAP3K8, MARF1, MAT2A, MAX, MB21D2, MBNL2, MBP, MCL1, MCTP1, MCUB, MDFIC, MEF2D, MEGF9, METRNL, MFSD1, MGAT1, MICAL2, MIMS1, MINK1, MLLT3, MMS22L, MORF4L2, MPHOSPH6, MPP1, MRC1, MROH1, MS4A4A, MS4A4E, MS4A6A, MSR1, MT1X, MT2A, MTERF1, MTM1, MTMR6, MTR, MVP, MX1, MX2, MXD1, MXI1, MYO10, MYO5A, MYO7A, NAAA, NABP1, NAIP, NAMPT, NARS1, NASP, NAV1, NBPF14, NBPF19, NCF4, NCKAP5, NDEL1, NDRG1, NDST1, NDUFB9, NECTIN2, NEK6, NEURL2, NFAM1, NFE2L2, NFE2L3, NFIB, NFIL3, NFKBID, NKAIN3, NLN, NLRC5, NMD3, NME7, NMRK1, NOAZFP, NOC3L, NOTCH2, NOVA1, NPC2, NR4A1, NR4A2, NR4A3, NRP1, NRP2, NT5C2, NTPCR, NUBP1, NUBPL, NUP58, ODF2L, OGFR, OLFML2B, OOEP, P2RY8, P4HA1, PALLD, PAM, PAPOLG, PAPSS2, PARP11, PARP14, PARP9, PARVB, PAX8, PCED1B, PCGF5, PCNX1, PCSK5, PCTP, PDCD4, PDE4B, PDE4DIP, PDE7B, PDE8A, PDK1, PDK3, PECAM1, PER1, PEX3, PFKFB3, PFKFB4, PFKL, PGAP1, PGBD5, PGK1, PHF21A, PHRF1, PHTF2, PICK1, PIGB, PIK3CB, PIK3CG, PIK3IP1, PIK3R1, PKM, PLAUR, PLB1, PLEKHA7, PLEKHB2, PLEKHH1, PLEKHM1, PLIN2, PLSCR1, PLTP, PLXDC1, PLXNA1, PLXNC1, PLXND1, PML, PMP2, PMP22, PNRC1, POMP, PPARD, PPM1B, PPM1L, PPP1CB, PRDM1, PRDX6, PRKACB, PRKAG2, PRKAR1A, PRKD1, PRKG1, PRMT9, PROS1, PRUNE2, PSD3, PSMA5, PSTPIP2, PTGER4, PTK2B, PTMS, PTPN1, PTPN13, PTPN2, PTPN22, PTPRC, PTPRM, PTPRO, PTPRZ1, PXK, PYGL, QTGAL, QTMAN, RAB20, RAB27A, RAB31, RAB5A, RAB8B, RABGGTB, RALGDS, RANBP2, RANBP9, RAPGEF1, RASA2, RASSF2, RASSF4, RASSF5, RB1, RBKS, RBM17, RBM47, RBMS1, RBPJ, RCAN1, REL, RELL1, RELT, REPS2, RFTN1, RFX2, RGS1, RGS2, RHOB, RHOBTB1, RHOBTB3, RHOH, RHOQ, RHOT1, RHOU, RILPL2, RIPK2, RLF, RNF135, RNF144B, RNF149, RNF150, RNF168, RNF19B, RNMT, ROBO1, RP2, RPL10A, RPL13, RPL15, RPL23, RPL32, RPL35, RPL36, RPL37A, RPL8, RPLP0, RPS12, RPS15, RPS16, RPS18, RPS2, RPS27, RPS29, RPS4X, RPS6KA3, RPS8, RPS9, RPSA, RTN1, S100A6, SAMD9L, SAMSN1, SAP30, SARAF, SASH1, SAT1, SBNO2, SCARB2, SCIMP, SCN1A, SDC2, SDC3, SDCBP, SDHAF3, SEC14L1, SEC23B, SEC24D, SEL1L3, SELENOO, SELENOP, SERINC5, SERPINB1, SESTD1, SETD7, SGIP1, SGPL1, SH2B3, SH2D4A, SH3BP5, SH3PXD2A, SH3PXD2B, SIAH2, SIGLEC1, SIGLEC10, SIGLEC9, SIPA1L1, SIRPB2, SLA, SLC11A1, SLC12A7, SLC16A10, SLC16A3, SLC19A2, SLC20A1, SLC20A2, SLC22A15, SLC25A24, SLC26A2, SLC2A13, SLC2A3, SLC2A9, SLC31A2, SLC36A1, SLC38A6, SLC43A2, SLC45A4, SLC46A3, SLC49A4, SLC4A8, SLC66A2, SLC7A5, SLC7A8, SLC8A1, SLCO3A1, SMAD7, SMCHD1, SMIM3, SMYD3, SNAPC1, SNCAIP, SNX10, SNX6, SNX8, SNX9, SOBP, SOS2, SOX2, SOX5, SP100, SP140L, SPARC, SPATA6, SPATA7, SPIDR, SPP1, SRBD1, SRGAP1, SRGAP3, SRGN, ST14, ST18, ST3GAL1, ST3GAL5, ST7, ST8SIA4, STAB1, STARD13, STARD8, STAT1, STAT2, STAT3, STEAP3, STK17B, STX11, STX12, STX2, STX6, SUMF1, SWAP70, SYAP1, SYNE1, SYNJ1, SYTL3, TAMALIN, TANC2, TANK, TBC1D14, TBC1D16, TBC1D2B, TBC1D30, TBC1D32, TBC1D8, TCAIM, TCF4, TCIRG1, TEC, TENT4A, TENT4B, TENT5A, TES, TET2, TFRC, TG, TGFB2, TGFBI, TGIF1, THBS1, THEMIS2, THRB, TIMP2, TLE3, TLR2, TM9SF2, TMC6, TMCC1, TMEM108, TMEM140, TMEM163, TMEM176B, TMEM181, TMEM184B, TMEM39A, TMEM51, TMEM62, TMSB10, TMTC2, TNFAIP2, TNFAIP3, TNFAIP8, TNFRSF14, TNFRSF1A, TNFRSF1B, TNFRSF21, TNFSF13B, TNPO1, TNS3, TOM1, TPCN1, TPD52L2, TPI1, TPK1, TPM4, TPP1, TPRG1, TPST1, TRIM14, TRIM26, TRPS1, TSC22D3, TSHZ3, TTC21B, TTYH3, TUBA1A, TUBB, TUBGCP2, TVP23A, TXNIP, TYK2, TYMP, UACA, UBA6, UBASH3B, UBE2D3, UBXN2B, UGCG, UGP2, UNC5B, UNKL, UPP1, UQCRH, USP36, USP9X, UTRN, VAPA, VAV2, VAV3, VEGFA, VENTX, VIM, VMP1, VOPP1, VPS13A, VPS26A, VPS35, VPS9D1, WARS1, WBP1L, WDFY3, WDR41, WDR45B, WIPI1, WLS, WWP1, XBP1, XRCC4, XRN2, YBX3, YEATS2, ZBTB16, ZC3H3, ZC3HAV1, ZCCHC14, ZEB1, ZEB2, ZFAND5, ZFP36, ZFP36L1, ZFYVE26, ZNF117, ZNF277, ZNF292, ZNF331, ZNF438, ZNF516, ZNF654, ZNF704, ZNF804A, ZRSR2
Column: mmc3.xlsx-TAM_markers_in_paired_data-Table_S2G_-_Differentially_expressed_genes_for_each_TAM_population_in_paired_astrocytoma

Paper: PMC10694621 (part 7 of 8)
